Paper: PMC11759952 (part 3 of 4)
Source: Rummagene, which extracts columns of genes from supplementary tables. Genes are given as human symbols even where the study used another organism, and not in the table's order.

Column: 42003_2025_7536_MOESM4_ESM.xlsx-Supplementary_Data_11-Unnamed_2
Genes (700): ASPM, KIF20A, NEK2, FABP1, SBNO2, KLHL23, GPR45, SUFU, ESF1, CCDC150, NR2F2, ARHGAP15, FAM43B, CYP17A1, SLCO4A1, NOP14, CDCA2, KCNA2, MT-ATP6, VDR, ZNF527, MCM4, FAM133A, HMGB2, FBLN5, MSANTD2, DNMT3B, CGRRF1, ADCK1, LEF1, ATP5MC2, TECPR1, RINL, ZNF32, TIFAB, SETX, FBXL2, E2F7, MMP14, UNC93B1, PEG3, WDR20, MCM3, ITPR3, MCM5, DHX33, PML, CDCA3, DENND11, SLAMF8, CNP, KDM5D, ZNF516, TRIM14, GVQW3, E2F8, MTFMT, SPTA1, CD109, LMO7, TTYH3, TTK, LTBP3, UBXN11, HJURP, CFAP52, RBL1, DNMT1, NAV2, STRN, INCENP, EP400, KRT20, UBE2S, FBXO48, FCGRT, CAD, EZR, METTL23, AVPR1A, NYNRIN, H2AX, CEACAM19, ETNPPL, PIEZO1, FOXM1, TROAP, SLC4A2, SAPCD2, YIPF3, WWOX, RAB3GAP2, MYO9B, AKAP11, IFI6, ABHD12B, VIL1, IGF2BP3, ATP8B2, PREX1, TOMM40L, ARHGAP32, TOP3A, CDCA8, PGM1, CEBPD, SPMIP1, GINS1, SKIC2, TRPS1, MT-CYB, BMP4, FMOD, GNAS, DOK6, POP1, NR2F1, RMI2, RNF121, CDCA5, GAS2, ECT2, SLC10A1, SEMA5A, RSRP1, RBIS, UVSSA, TPM4, PPP2R5D, MYH3, EFNA5, PARVB, SLC4A1AP, OAF, ACER2, ACKR3, DBNL, MASP1, LMBRD2, CYP4F3, ARID3A, ATP8B1, PLEKHG1, SNX27, PPFIA3, SCLT1, EIF4G1, ARMCX1, CHAF1A, GUCY2D, ZNF365, TBL1XR1, DIAPH3, RBP1, KCNA3, TRRAP, TSPYL1, ELMOD1, ATP13A5, CLK4, CCDC18, RIF1, MFSD12, RAB11FIP4, ANPEP, BEAN1, MT-CO1, FERMT3, TMEM163, URB2, PDLIM3, UHRF1, CDH23, BACH2, SLK, NDC80, CDC20, MEIOB, VPS13C, PLK1, TET3, IFT54, TRANK1, MN1, ATP8A2, PLPP4, NR1D1, CLSPN, ZNF630, EHD3, ZNF35, TRIM68, SLC25A14, PPP1R1B, SNX30, TMEM74, TRIM25, HVCN1, ETV1, NSD2, FJX1, EPSTI1, GUCA1B, SGO1, RAB30, NSD1, PGAM1, WNT2, RHNO1, CYP11A1, CERT1, USP49, SMCO3, IQGAP3, PRKCA, ADCY7, THOC1, SAMD3, NBEAL2, EMC2, MCM6, CHP2, ODC1, KCNQ2, NCAPG2, TOMM40, UCK1, UBASH3B, APEH, OAS2, PKP4, SORD, PURB, GPRASP2, PPP1R16B, PTPN3, TSPEAR, POLD1, CBX5, CHPF, LRP4, MT-CO3, POLQ, ASH2L, FSD2, DGKD, SCN8A, RAB14, DTL, MSS51, ZNF316, KLF8, PEAK1, NCAPD2, SSH1, ORC1, WIPF3, CHTF18, MCM2, TRAM2, AKNA, ZC3H18, EHD4, NFIB, OGT, PRKRA, SYN2, SP1, ATAD2, FBXL18, ALOX15, SLC16A7, HOMER2, PRRT1B, UBE2C, HAUS7, TK1, CDYL, FEM1A, FAM167B, KIF4A, SLC3A2, SEC14L1, CENPA, NKX2-5, GRB14, UNC13D, RBPJ, GTSE1, MT-CO2, SYTL2, ANKRD12, DDX11, ATXN1, BICRA, TUBB4B, ANGPT2, CP, KCTD6, PKD1, LIG1, PIK3R6, CELSR2, PPM1G, KCNRG, SAMHD1, SCML2, MAL2, HIVEP2, NCR1, SYT7, CWF19L2, TMEM151B, MT-ND3, LRRC8B, CKM, ARHGAP21, HIC1, SACK1D, TPX2, CDCA7, ANGPT1, MAP3K2, FOSB, FANCD2, CACNA1I, EMILIN2, NT5E, ZBED5, CRYZ, CDC6, SIPA1, PGC, REEP1, FOXRED2, XCR1, CKAP2, CTSB, COX4I1, C6orf58, SLC22A23, KIF21B, INTS11, NUDT2, ZSCAN20, IDH3A, NCAPH, B4GALT6, VPS13D, NACC1, CELF4, PRMT6, STARD7, COLEC12, SPINT1, MAD2L1, DHX58, VANGL1, CTTNBP2NL, HSP90AB1, KIF18A, TMEM92, PRR11, SHCBP1, PRAM1, LMNB1, KLRB1, HSPA12A, ESM1, SLC6A6, CYRIA, SLC45A4, AIG1, PIMREG, KAT5, KDM2B, KIRREL1, MCM7, ABTB3, CD163, PAPPA, ZNF335, TMEM158, MYOZ2, GOLM1, GPX8, RAB7B, FOXP1, FEN1, GAN, ELK4, TC2N, EME1, TBL2, KLHL10, NR4A2, PTAR1, CDH11, HAVCR2, POU2F1, FAM89B, WEE1, NAV1, IZUMO4, ARL6IP6, CCNF, ZNF783, PTPRE, RNF128, PCP4L1, KIF18B, SMYD5, PMS2, AHSP, MTBP, TG, EPN1, BPIFA2, SCLY, CEP72, NPTX1, BRD10, ZBED4, TRIO, PRRG4, P2RY8, AHI1, ADAM17, KCNE3, PSAT1, SACS, MSRB2, ADORA2B, ZFY, ACACA, FKBP5, ENC1, CTSW, PKP2, E2F1, CRLF1, CARM1, DUOX2, UNC5B, IL33R, GPR15, KNTC1, DNAH9, NR2C2, DRAXIN, RASL11A, FOSL2, MTIF2, ANLN, PTBP2, RRP1, LRIG1, TMC8, MMP17, ZNF8, PSME3, DEPDC1, CENPF, PPP1R12A, KIF2C, SPC24, CLNK, ADPRH, BRI3BP, IL33, NUAK1, CENPE, OIP5, SHISA2, LONRF1, PLSCR3, CIT, GPD2, PCK2, ARSG, MOSPD1, PRF1, B3GNT7, TTF2, CAPN3, ADCYAP1R1, NCAPG, CELF1, CMTM2, TEX9, NEIL3, CLEC4F, GPR155, STIP1, CRELD1, C9orf43, GYG2, SLITRK4, GPR37, KANK4, SLC4A4, AMDHD1, SLC15A2, GPNMB, COPS3, POLE, MIA3, POLA1, EZH2, UNC45A, MTFR2, AICDA, MYH7, TRIM66, ZC3H12C, CPNE4, LLGL1, PIK3CG, RP9, GPR160, DDX55, RPL34, LRRFIP1, MED11, NDUFV1, LUC7L3, ZMYM1, SZT2, PI4KA, CYBA, NLRC3, TBC1D16, ZBTB33, MYCL, APBA1, STMN2, TLR8, SLC26A2, LGMN, SHISAL1, DLGAP5, HCN3, PTK2B, SCG3, SLC7A1, LIFR, COL4A6, OVCH1, PIP4K2C, VEGFA, TRAF5, INTS1, FNDC7, AS3MT, MAFK, DENND1B, POU2F3, ZNF667, MYO9A, MLXIP, SNX8, ARMCX4, DAPK1, CAMK1D, TCF19, VANGL2, CLK1, FANCM, MYL2, ZNF821, MCM3AP, TNFAIP2, CAPRIN2, ZZEF1, SLC41A2, PPP6R1, SETBP1, MYLK, RPL35A, LYL1, SPEN, ZCCHC14, KIF14, IGSF9B, PKMYT1, FAM133B, PFKP, XRCC3, OPTN, SLC39A8, PRDM16, ATP1A1, COL4A5, DOCK5, ERC2, DNM2, DTX1, HS3ST5, ERCC6, ANKLE1, SLX4, IL18RAP, SLC16A14, RERG, GINS3, ZCRB1, METTL16, STAP1, AFF4, HSF4, KIF15, AGAP2, DUSP11, ZFTA, CABLES1, ZNRF3, SNX17, CYP21A2, DBF4B, RPL38, CNOT3, CILP2, LGALS3BP, NUP210, SLC7A7, KCNK5, MCM10, COL6A5, TICRR, HEATR1, GFOD1, TOPBP1, GAREM2, TAL1, NT5DC3, NUGGC, LRRC59, TFDP1, ESPL1, DELE1, GLYR1, MMP8, KITLG, TCIM, RCC1, SORBS2, CHAF1B, G6PD, ARHGAP39, ZMAT3, MGST2, CLEC7A, BLTP3A, SMARCC1, CCDC88C, BICDL1, DYNC1I1, LDLRAP1, HDHD5, TFF2, ADO, NSD3, SMG1, CTDSPL, ARMC2, PI15, WNK1, PRKG1, ZBTB20, ZBTB39, BCL9L, TIMD4, OR14J1, KIF23, CLNS1A, BUB1, IGSF8, VEGFC, GASK1B, GTF3C1, ST14, ATP1B2, HUNK, FZR1, IRX4, ANKRD53, FILIP1L, CCNB2, LAX1, GDPD2, RUNX1T1, KIF11, PHF19, FANCA, JMY, ANKRD11, SGO2, MT-ND4L, ODF2, RIDA

Column: 42003_2025_7536_MOESM4_ESM.xlsx-Supplementary_Data_12-Unnamed_2
Genes (1159): PLTP, OCSTAMP, ATAD2, NUCKS1, PJA2, BMF, COQ10B, TMPRSS3, THBS3, RANBP3L, TANC2, MAL, WSCD1, PRR15, SLC12A1, COX16, MCM4, CYB561D1, SOCS1, ARRDC2, PTPRN2, MIX23, KGD4, TRAPPC9, ARMC5, ACOD1, TMEM60, CEP57L1, BEND4, DGKB, SLCO4C1, OTUD7A, SDHC, LYPD1, GDPD5, GALNT6, SEMA7A, KDM6B, KRT25, MYOZ1, PMP2, BRINP2, RUNX3, ALDH3B2, NBEAL2, RBMS3, NOTCH3, ZNF831, RAVER2, NR4A3, SEPTIN7, XPOT, TECRL, FERMT3, PANX2, LSM10, GFPT2, CAPN6, OGN, FKBP5, ADIG, RBM26, SEMA5A, PAPPA, MED31, CDC42SE2, LRFN1, TBK1, BLTP3A, GPRIN1, TNFSF18, SSH1, SESN3, POLD1, SLC38A12, ZNF565, ZBTB20, VAX2, NAV1, KRT15, IL33R, ABHD4, NELL1, IQANK1, PKD2L2, DCHS2, HTR2B, RNF222, CTPS1, B3GALT6, ASB14, ADPRH, BLK, PON1, FUT7, PDE5A, TPPP, TRPV2, LUC7L3, CXCL11, SLC25A14, PCDH1, DDX60, STT3A, CXCR3, TACSTD2, PCDHGA4, ANKMY2, LRRC49, NEURL1B, SPHKAP, RDH5, ADA, KCNAB2, PAX5, CD37, IFT25, C8orf89, TSPAN2, HPCAL1, GRK6, PRSS33, MDK, AGBL5, MFSD12, SAMD9, TATDN1, WAS, SPOPL, TRPM6, TIAM1, TMEM140, C18orf21, NCDN, ACER2, UNC93B1, CARD10, FOXS1, GPR162, SPOCK2, DDX11, TRIM55, GPBAR1, FAM110D, C5orf47, TMEM81, CATSPERT, PTGDR2, BDH1, SLC2A6, RSPO1, SLC27A6, ANO5, DLL1, ACTG2, RUNX1T1, CD93, CEBPD, KERA, BATF2, KHNYN, PVRIG, DNAJC12, SCNN1B, MAML3, CKM, GREB1, DYNC1H1, HTATIP2, AVPR2, CMPK2, SEMA6D, FAM89B, GLDN, FBXL18, B3GNT3, FBXO34, FAM43B, PIK3CD, S100A1, ADAR, CRELD2, SCNN1A, DNAAF4, DELE1, MYO1F, CTBS, ZNF527, PRKAB2, REEP1, CBLN2, OVCH1, TRANK1, PGBD5, TRIM14, STK32C, ALAS2, EP400, C3orf80, ZNF566, ORC4, NUDT2, PAX9, PROM2, APOBEC4, CRIP3, EPHB3, HERC6, TGM2, KCNU1, HES4, PLCL1, ZNF365, ANKAR, NPTN, CD163, GUCY1B1, ZDHHC13, TRDMT1, ADAMTS15, ST3GAL2, SLC35A1, CHAF1A, ACVR2B, RAB3D, RBPJ, THSD4, AHSG, TOPAZ1, COQ6, WARS1, KLHL23, BMP7, PRR5, SACK1D, TNIP2, SEPTIN1, SCART1, TLX1, SS18L2, SLC9A7, CFAP210, TEDC1, SASH3, PACC1, ETV1, MCM3AP, MLXIP, ABCB11, NUDT16L1, GIMD1, ZNF697, MCMDC2, IKZF1, MAG, COL15A1, DHX58, TAFA5, MPP7, KRT1, POPDC3, EGR1, ACAP1, GALK2, RNF13, SREBF1, CCN1, LSP1, ENC1, IL16, SMOX, CIT, MYBPC3, OR6N2, TCF19, ANKRD1, WNT8B, MYPOP, SKP1, PPP1CB, TOP3A, DSTN, EPHA3, LRRC39, SYT16, KIF3A, PPP1R14C, TCOF1, FGFRL1, SLC25A22, SCML2, XKR5, FOSB, LHX6, SYT8, AK6, SLC6A9, CAD, CASQ2, YAP1, POSTN, PML, SEMA6B, RAD9B, REELD1, SYNPO2L, TPH2, ATF2, CDCP2, TNNT2, ABCG1, DBNL, RIPK3, CHPF, ZCWPW2, SAMHD1, UBE2T, SBSN, TTYH3, SH3PXD2B, SEPTIN3, HAO2, TMC7, KRT12, MTHFD2L, SPMIP4, ZNF783, ITGB1BP2, CNOT7, AGAP1, MAD2L2, NEK5, SOD3, DCDC2B, GPATCH11, MYH7, CWF19L2, EXOSC5, SNX8, GP2, NREP, MT-CYB, C18orf54, SIPA1, ELK4, ITPR3, MAN1C1, CLNS1A, PCGF5, ZFHX3, SH2B2, THOC7, ZNF646, ASPHD2, GLIPR1, RHBDL3, FMNL1, GNG8, STX5, STAU2, PLEKHM1, LRRC28, CCN6, DSC1, FMO2, SLC7A2, PSMB9, VANGL2, NDST1, PTPRE, GLTPD2, RPS15A, PTBP2, TRIM66, MFAP5, RPGRIP1, PIGS, RNF38, CMYA5, H2AC20, LIFR, DNAJB4, CIDEC, FN3KRP, GNAT2, EPN1, GPIHBP1, RCAN3, KCNIP4, MTFMT, NTNG1, LRRC7, ARID3A, FAM167B, PRRX1, ANGPT4, GPSM2, NADK2, ACTA2, ZMYM1, CA3, ATP6V1E2, STK10, OIP5, RTN4RL2, NPFF, IKZF3, FSD1L, JSRP1, GPX8, CNIH1, MRPL42, AS3MT, GLS, MMP13, PLXNA2, TMEM35B, HAND1, FURIN, JAG2, TMEM126A, P2RY14, ANGPT1, CACNG5, AKTIP, CRISPLD1, ZNF618, WNT2, IFIT2, BCAP29, PREX2, SLC25A47, TPPP3, TMEM176A, BIN2, NAXD, SIM2, GSE1, EZH2, CLEC7A, SUFU, FANCA, HACE1, MCM5, PDK1, ERRFI1, CCDC88C, EMP3, APOOL, CRYZL1, MAP3K9, CD6, SEC16A, CDC42EP3, CKLF, GAN, TRA2A, TMPRSS13, ITPRIPL2, PHKA1, FOXP2, AFDN, TEX30, KLHL4, MAMSTR, MT-CO3, TNFRSF4, UHRF1, WHRN, KANK4, RGS9, MEI1, NALF2, NOVA1, PTS, RGS9BP, EMP1, RNF11, IL17C, SH3BP2, ST6GAL1, FEM1C, SCRG1, RAB11FIP4, EFEMP1, SEMA3C, CCR5, SERPINB11, NOVA2, B3GNT7, CANT1, LRP8, KBTBD11, UBASH3B, SPHK1, PLA2G3, CLK4, RPL36A-HNRNPH2, CHAC1, LCTL, VANGL1, GFI1, CYP17A1, ZBED4, COL22A1, C20orf96, UBALD2, NSD2, PHF7, LIMCH1, CEP72, CYB561, ALDH8A1, TMEM158, BPIFB1, LRGUK, KIF24, CIB4, NFIL3, ZFTA, MYCT1, FSD1, P4HB, EVA1B, RCOR2, NEXN, TDRKH, DUSP11, TAP1, UBE2D1, LAX1, MMP14, CDK15, CSF3R, NXNL2, RPL38, WDR4, ALKAL2, GRIP1, SREK1IP1, TTC7A, MRI1, PPM1G, HFM1, ZCRB1, PDCD1, PSMG4, CD8A, SGCD, MAB21L3, RASAL3, ALKAL1, RGS19, TTC19, KIF14, SUPT5H, RASAL1, TNFSF14, HCLS1, IRF7, LRP2BP, UBASH3A, ZSCAN20, AICDA, PSD2, NLRC3, MYL2, KIF21B, ZNFX1, ERCC8, BPI, LMX1A, PPARGC1A, CYBA, HSF4, RPS24, TRIM21, DTWD1, ARMH4, ST6GAL2, SH2D3C, RAD9A, MAP3K15, LFNG, TICRR, CD80, DAPK1, SNX30, SLC25A40, LANCL1, LYL1, PIP4K2C, SLC12A7, ABCG8, IQCH, ARK2C, ARFGEF3, F11, NMT2, PRDM11, E2F1, TMEM117, LRRC59, PTK2B, ARRB2, ARAP1, SNX20, ICA1L, CGRRF1, FEN1, OAS2, ZRSR2, TXNDC5, SERPINB7, KCNIP3, SLC27A3, PCYOX1L, KPNA7, NKX6-1, SERINC1, SYNPO2, IRX5, ZNF217, MROH5, CCDC150, FOXP4, AEBP1, ZNF8, KITLG, PRR12, PGM1, SUSD5, BNIP2, MFAP3L, ARHGAP4, ARMC12, DBF4B, NEB, ZAP70, PLEKHS1, SLC4A8, NCF2, SENP5, TNFSF11, MSANTD2, MFAP2, CRYBA1, EAPP, LCK, BAG4, DYNLT3, ADO, PIP4P2, FBXO39, DRC1, SLC24A5, TRMT10A, KCTD17, ANGPTL5, KIF26A, KLHL24, BPIFA2, RCC2, ZNF469, AGAP2, RBP1, ARTN, CCT6B, DNAI4, PDE4D, TK1, FAM81A, SLC22A23, TMEM213, IL12RB2, CHST11, FLYWCH2, CDHR1, SAMD4A, CLEC5A, UNC13C, CES1, ZBTB37, CPSF6, ATP13A2, AKNA, MESP2, ALOX5, DUSP19, SHMT1, FMOD, NFYB, ARMCX4, KCNE4, MIER3, NPAS4, LSS, PROB1, TTC39C, SYTL3, KCNG2, GTF2A1L, CORO1A, EXOC5, HEATR9, NFAM1, FEZ2, GPR52, ZNF81, TLCD5, SCLY, NAV2, CNGA4, MT-ND3, CASQ1, CARMIL2, DLEC1, TTLL12, ZNF567, ARHGAP39, MYOZ2, MOCOS, GVQW3, SEMA4A, EEA1, PIM3, NACC1, SMARCA1, SP6, SPI1, LRRC34, RFTN2, MBNL1, TRDN, SOX21, EIF4E, ATP5MK, NIM1K, MT-ND6, FCER1A, MANSC4, NR5A1, TAF9B, RCAN1, EPB42, STXBP6, SHROOM1, PFKFB3, SPATA46, DAB2IP, GAMT, G6PD, NLRX1, CREB3L1, PDLIM3, EMC2, KPNA3, CLDN10, MAPK8IP2, SIRAL2, NEU3, DPT, SNX4, PRKRA, TRAF3IP3, BRD10, IL21R, NRARP, ZNF683, DSG3, LGALS3BP, BICDL1, TRAPPC6B, PIAS1, TSPYL1, ADAM15, VPS37A, IL2RA, PPP1R27, WDR81, CHTF18, TMEM100, SOX8, AARD, ZNF653, SEC14L1, FAM78A, IQCE, TLX2, ZYG11B, CELSR2, NDUFA5, PHLDB3, NOP14, NOL8, KLHL34, TFPI2, SNX27, ADAMTS2, ACYP1, NDUFB3, CARM1, NOTCH1, FOXP1, TSR3, TRIB3, CHAF1B, INTS15, ARHGEF33, COX7A2L, SOX17, SPNS2, CNDP1, SH2D2A, FABP9, PPP1R37, VIPR1, VDAC3, RBM41, TRMT10C, C1RL, HERC5, CYP2S1, PHETA1, SORBS2, SOX13, SOSTDC1, KLHL7, TTBK1, FRMPD4, TRPV4, TNNT1, MARCKSL1, OSTN, CELF1, BLZF1, CLEC3A, HAVCR2, ZNF630, GNA15, MLC1, TECPR1, CCDC73, TEX22, DDN, NUPR1, COL28A1, SLC5A3, ARHGAP32, ETFRF1, MYOT, ATP6V0D2, C3orf62, RPS6KA6, RELB, MCM2, TRPV5, PTPN7, HMGCL, S1PR4, MAP4K1, LMNTD1, MYPN, KLHL15, NFU1, CRYGS, SPEN, PARP14, EPHA7, RPL35A, TOMM40L, IRF4, BEND6, SYCE1, GPSM3, ATF7IP2, CIMIP7, LAMA3, EXOSC6, MGAT3, RHOBTB1, EMC9, HES7, FNDC7, OPTN, GABRP, CCDC38, TRIM13, ECM2, ZBTB39, GAK, ADAMTS7, FRAT1, DCXR, CPNE8, ARMCX1, NHERF2, APLN, SLC25A41, RNF2, TM4SF20, MSS51, SEMA4D, CNTLN, ZNF516, RAB2B, DAPK2, ADGRA1, PURB, RXRG, MIA3, SBK1, C4orf17, KIAA1958, KCNRG, STPG4, TMEM135, PLSCR3, VGLL2, MEIOB, NIPAL2, C2CD3, IRAK2, MBNL2, ITGBL1, CFAP126, AMER2, CYP21A2, ROPN1L, PROKR1, IRX2, TRAF1, SETX, MPPED1, RBIS, C5orf34, BFSP2, ABCC2, PRF1, KPNA4, PSAPL1, ATP5PF, EPSTI1, MFNG, STING1, LRRC32, ATOH7, H2AC18, ATP2A1, TBC1D10C, PPP1R12A, RNF103, SEC62, KLRD1, GALNT10, SMAD5, CREB5, RPL34, CHI3L2, KCNK12, PABPC4L, LONRF1, IL18RAP, DIPK1A, DPH5, QPCT, MT-ND4, CD79B, PREX1, REEP4, ARHGAP30, TIPE3, NRG3, MTERF3, IMPDH1, TM4SF18, CDH18, GPR176, COX20, CNP, CDCA7L, ESF1, TNIP3, UBN2, PPP1R16B, KLHL10, CFAP95, ATP5MC2, ZCCHC14, CLK1, JMY, HVCN1, NKX6-2, SLC10A1, BEX5, ADGRG5, TRIM36, LCP1, INPP5D, ARL2BP, DCX, MAST3, MT-ATP6, MYO10, PLXND1, SETD9, FILIP1L, GRB14, SYCP3, NFIB, REST, PRKCA, EYA2, H2AX, CYP11A1, ALOX15B, GPR88, EDN2, CYTH1, MT-ND4L, JAK3, NMRK2, MT-CO1, KPNA5, NAB1, LMOD2, PRMT6, CARD11, PLA2G4A, SBNO2, PBLD, GNAS, IFI6, WDFY3, ARHGAP42, KLHDC8A, DOCK2, RSU1, RFX2, RPS27A, TRPC6, BIN3, DNPH1, PRSS12, P2RY6, MYO1G, MYBPC1, COX7C, CDYL, FAM133A, KRT71, FAM133B, MT-CO2, RTN4R, COL18A1, NSD3, GPR160, CSTA, KRT79, ITGAL, MCM3, PLK1, ABTB3, KCTD6, TMEM123, SLC16A11, AGMO, ABHD15, SNAPC3, MRPL33, HOXB7, SPTLC3, PDIA5, HMCN2, PIK3CG, ARHGAP9, TTF2, PPP3CB, TBC1D16, ORC1, EDN3, FOXN2, PRPF39, MAFK, PLEKHF1, ATF3, DRC7, KRT4, RBM3, SLC9C2, EGFL8, ANKRD11, FOXQ1, CAMK4, ZC3H18, INCENP, FBXO48, SLC16A14, TOX2, CBX2, PDGFD, CLDN6, ZC3H12B, HAL, ALB, NOBOX, TRIM25, SHANK2, MYO1H, PHTF2, PPP1R9B, SARDH, SLC43A2, CFAP90, SFMBT2, COX7B, SBF1, TP73, RAD51C, DUSP1, RHBDF2, CHDH, DEUP1, HOXD8, KSR2, KRTDAP, EDF1, RASSF3, MCM7, SLMAP, P2RY8, PTPRCAP, CS, PIMREG, PDE1A, KCNG1, EEPD1, HSD3B1, MCF2L, CRYBB3, FAM227B, BSN, GNAT1, UBE2S, PCDH8, PDGFRB, SUCLG2, SEMA3F, B3GAT2, IRX3, LIG1, MTCL1, GALK1, ELN, ERFE, ZNF277, NPC1L1, FOXM1, SCNN1G

Column: 42003_2025_7536_MOESM4_ESM.xlsx-Supplementary_Data_13-Unnamed_2
Genes (1740): DBP, GCSAML, SMIM18, CHPF, S1PR1, BCAR3, TC2N, CUBN, LRRC4C, TP63, ABTB2, SLC9B1, EVI2B, COMP, CFAP46, MESP1, NSRP1, MMP13, PRSS33, PRRT1B, MYH14, ZNF565, SSH1, WFDC1, AACS, ADAMTSL3, AADAC, IL7, FBXL18, OSR2, NES, CCM2, VXN, SYNE3, GPR157, MBNL1, CFAP299, CREM, SLC47A1, SMAD5, SLC6A4, ENTPD8, LRIG1, MYNN, CORIN, SOX17, S100A5, PIGU, STK38, CRISPLD2, NDNF, LUC7L3, COL23A1, UBN2, PTCHD1, KPNA7, AKAP11, SPRY3, C18orf54, FGG, HLCS, BCL9L, C4orf17, HPGDS, APLNR, PABPC5, GALNT9, CHST9, SRFBP1, PIWIL2, CREB3L1, LRIF1, POF1B, RAB12, SUSD5, LRP11, PLPPR5, PDGFA, REXO4, CENPH, LIF, AKAP7, KLHL24, FABP1, KRT71, PARP8, CPS1, CILP2, NOVA2, CLPTM1, P2RY10, OSBPL5, TNIP3, GYG2, DENND2D, ACAN, ACOT4, ESAM, TINAGL1, CEP57L1, KRT75, CARM1, VANGL1, PLA2G12B, HDHD5, AIFM2, ZBTB20, LAMC3, QSOX1, MGLL, JAG2, PLIN4, ANO1, NANOS1, FLT1, ACO1, PITX3, TET3, ARMC12, GTF2A1L, NR1I2, FLT3, GFOD1, TFPI2, ESPN, KIRREL1, NDUFV1, PDE4B, IL34, CRAT, NRG1, RIPK4, OTOGL, TMEM52, HYAL4, RBM41, LONP2, C1QTNF7, KIF18A, EPHB4, ERC2, THEM5, IL2RA, KCNK1, ECI2, SHISA2, MKNK2, GJB1, KLHL28, STPG1, GATM, NOVA1, SOAT2, CEL, COL6A3, USP49, TBC1D19, CCDC39, CLEC11A, ACER2, SMOC2, EPHB1, HDAC4, ZNF469, CA6, DAAM2, FHIP1B, KRT25, COL18A1, MAML3, TEKT1, APBB1IP, FAM124A, SUSD4, PTPRU, SYN3, TMEM51, FMO2, A1CF, PPP1R26, UBE2D1, CASKIN2, MITD1, CGA, CCDC85C, STRIP2, HECTD3, ZNF385B, CPSF6, ACYP1, TMC8, GMFG, ADORA1, PRMT9, TMPRSS4, TMEM60, LTF, ZNF804A, HRG, KCNA3, NMNAT3, TSPAN5, CELSR3, GPC1, AFM, FAM111B, RBP1, NTN4, RCOR2, SHANK2, CLDN7, KAZN, ADGRE3, NT5C3B, KCNC1, TAL1, KRTCAP2, ADCY4, B3GNT3, KCNK5, CTNNBIP1, ADGRB1, CACFD1, KRT15, LRRC19, GPRASP2, SULT2A1, TASL, GABRA1, LMOD1, PTPRQ, CCM2L, RHBDL3, EPN2, FZD4, SCN7A, ESF1, DMP1, SERTM1, BCO1, ACADVL, MN1, XRCC2, CAP2, TRIP4, C5orf34, CCDC146, KRT34, STUM, ADGRG2, HSPA12A, ALPL, SEMA4B, CPM, NPAS3, CTF1, ZFP92, RTN4R, SLC16A14, COXFA4L3, ZNF630, PPARD, CEP170B, CDH18, KRTDAP, SUCNR1, SLC35E3, IL33R, CACNA1S, DDIAS, MARCKS, SYNE2, GCNT3, DAPP1, CASKIN1, PHF7, IL33, FAH, GIN1, THSD7A, KBTBD8, SLC22A1, CNTLN, AMPD3, REL, ATP1A4, CHKA, MTHFD1L, ADAMTS2, PLEKHA6, STARD6, KRT33A, TRPM2, GPR153, ANKRD22, TEX35, ALPK2, TNFSF18, OGT, BSN, UROC1, ARHGAP28, DPP6, TOMM40, LYSMD2, ADAMTS3, RASSF4, ZCCHC14, SYT7, NTN5, SLC6A2, HSPG2, MATK, RHEBL1, TNFRSF19, CFAP210, DLL1, VWA1, B3GAT2, KLHDC9, GALNT17, RAI1, ZNF217, MILR1, BCL6B, STXBP6, SCN2A, JCHAIN, CYP11A1, NTN1, LRRC49, TMEM201, CCDC73, DYSF, FKBP5, MYL11, MAPT, PTPRM, FRA10AC1, SERPINA5, PI15, DSG3, NACC1, MT4, PKN3, AARD, NIBAN2, ZBED5, HS3ST5, RNF112, ABCA12, CCAR1, GRINA, WNT9B, TOP3A, PAPPA2, IGF2BP2, MCTP2, PTHLH, SHANK3, KLHL10, NRAP, PDE7A, SPOCK1, SH2B2, SMARCD3, SLC40A1, TES, CLSTN3, SLC22A23, BRSK2, PLA2G10, CLK4, KRTAP11-1, NOTCH1, NFIL3, PLOD2, SEMA3E, TRNP1, VIPR1, ALOX15B, HS3ST3B1, TBKBP1, SLAMF9, EMILIN1, PNISR, PNPLA3, DEUP1, SRPX2, VIL1, ABCD2, TMEM177, GALR1, RALGPS2, FCRLA, AHI1, ARHGAP39, KIF21B, CTSS, CRYM, SRGN, LURAP1L, SH3RF2, CDC42SE2, MCOLN3, ARL5B, BNIP3, C3orf80, MIER3, CTIF, MIA3, EZR, CCDC33, LYNX1, CBLB, ABCG5, CHST15, FAM171B, TMEM82, MMP15, SRGAP3, CHEK2, LRRCC1, KDR, MED6, GALNT18, HDAC9, SYNPO, APOD, LPIN1, TEAD1, ACVR2B, ADAM19, ARAP2, PRELP, TMEM139, TP53I11, FUBP1, SKA2, ST3GAL6, CATSPERT, SBSN, RORC, TMEM88, PITX2, TMEM81, PNLIPRP2, CGRRF1, EPN1, HES4, PAX1, NRXN1, DGKG, HPCAL1, LTBP3, ANKS4B, FHOD3, ADAMTS18, DNAJC12, DKK2, TRABD2B, ADAM12, CLK1, FRMPD3, TKT, EN1, HAP1, PLEKHH2, INTU, IFT25, SH3PXD2A, RUNX1T1, DHRS9, KANK4, SORCS2, CD1A, FGA, ADGRG1, PTN, CSPG4, PPIG, HFM1, LYVE1, CFAP97D1, SERPINB2, SYNPR, PPM1H, SEMA3G, NEB, PIM3, HAPLN4, FAM81A, FYB1, SAMD12, SYT12, LCTL, A4GALT, REDIC1, GRIN2D, BOK, TIPE1, RBM38, SLC12A7, POT1, SLC9A9, ENPP2, PWWP2B, ENOX1, CDKN1C, CASP14, PAPPA, BEX5, CYRIA, NTSR1, SCRG1, SEMA3A, ARHGAP31, FOXP4, CTSO, TNP2, HYAL2, COQ10B, SLC9B2, PXDN, PLA2G4A, PAPSS2, IL21R, ENTPD2, ALDH1A1, SHISAL1, LPGAT1, MAF, COL11A2, CKM, NRARP, CELF5, NR1D1, TIAM2, CYP17A1, FOXK1, ADIPOR2, TMEM120B, SYCE1, RIOX2, ITIH5, TSPAN14, ADGRF3, CABLES1, DGKQ, CHP1, KLF4, KIAA0586, IGFALS, SLC6A6, UNC5A, STKLD1, DCHS1, SRM, CD53, NRN1L, CSKMT, APCDD1, ZNF280C, CLEC4F, PNOC, FBN2, PPP1R35, CLCN3, RPL38, CCDC88C, HCRT, ABCG1, STK40, HOXD1, SERINC2, LMO7, STAP1, ZNF624, ITGB7, PFKFB3, ANGPTL5, COL5A3, EPS8L3, FSTL5, CYP26B1, ERI1, RETSAT, RBPJ, MARCHF9, CCDC69, ETV4, SMPD1, PLXNA4, NACC2, GPR171, HS3ST3A1, ADARB1, NTRK3, RNF152, RAD18, TSPAN9, MYPN, CDC42EP1, RAB3D, ZC2HC1A, ARRDC2, FBXO34, CES1, ZDHHC22, WNT2, QPCTL, NDST1, SCNN1B, CEP152, SBNO2, RPL26, ELL3, MECOM, PDK2, ITIH3, TRIQK, ZMYM6, GDF10, AGRN, PPARGC1B, FAM167B, NAP1L2, EPDR1, NTNG1, AHCYL2, FAM43B, DEPDC1B, LRRC31, MCEE, GATA3, YBX3, SORL1, RHOD, RUNX2, DNAJC22, MACC1, ROBO3, C19orf12, GAA, IL17RD, RAPGEF3, TRAT1, AMOTL1, RNF121, KLHDC3, SSTR1, GSE1, CHRNA4, BEND3, KRT85, TMEM154, AHSG, ADPRH, ME1, SHROOM4, C11orf42, PDE6A, KNDC1, ATP6V1E2, CLCN4, GREB1, ARHGEF38, UNC5B, ATF7IP2, CDH19, MYO1D, ACER3, CUX1, TUBAL3, DENND5A, MPRIP, MKX, LBX2, RCVRN, COL15A1, UBR4, ANKRD37, GJA1, MARK1, AFF4, CKLF, N4BP3, CLEC5A, GABRA2, ZNF518B, ENGASE, CRYGS, CCND3, GXYLT2, NPR1, RUFY3, ADAMTS15, MYBPC3, GK5, KRT1, CPZ, ATXN1, ANKRD31, CD1E, PEX11G, PRRX1, DNAI7, CELSR2, ACADSB, RNF125, LPXN, NOTCH3, ADGRG3, ADAMTS8, LGALS12, KLF15, KCNB1, SMOC1, AGER, PRTG, C3orf62, LYPD3, MYBL1, C11orf71, KYNU, THTPA, NRIP3, ELN, GPSM2, NRG2, ZNF169, TAGLN, TM4SF4, DTX1, OGDHL, ITPR3, NOL8, TM7SF2, DOK7, SLC24A3, ENG, ALDH3B2, MKRN3, SEMA6B, YBX2, MDFI, GLIS2, SCML2, KATNBL1, RSPO1, ADGRF5, TST, DNAJB4, QRFPR, SEZ6L2, ARAP3, NRTN, PLAU, CRYBG1, ASPNAT, HSF4, GPR183, ERG, MASP1, MAGI1, P2RY14, FBXO48, C4orf33, ARHGAP35, ERO1B, DHCR7, SCARF2, NEK5, ERI2, PLEKHG6, ABCB9, DDX4, ACVR1B, CTCFL, PLK4, HSD17B7, DPT, F13B, TMEM35A, IL18, CRISPLD1, VWF, TBK1, PIK3R6, LMAN2, RNF180, OSBPL6, NT5DC2, TMPRSS2, RPS15A, NT5C1A, CFAP99, TGFB3, PROC, SLC2A12, CCDC152, KLHL13, SCLT1, GPR160, UBE2QL1, STON2, SERPIND1, LRRC39, DRD3, YEATS4, SEC62, MCMDC2, ORMDL3, EBF4, ITGBL1, ISM1, FRMD5, MAP4K4, GJB6, MTUS2, MAN1C1, HES2, ZBTB7B, KCNS1, ADGRF4, SRSF11, RSPH1, ADAMTS13, SIT1, KLHL7, ALDH1L1, GJC2, TNFSF13B, AK8, EGR2, ENPP3, USP13, MICU3, CCDC34, RNFT2, EHD3, SSB, DGKB, TBX18, TBXA2R, GSDME, CTPS1, IDH1, TAFA5, CD96, ADCYAP1R1, SLIT3, GAPT, FIBIN, MAP7D2, WNT5A, AMBP, TENT5B, BIN3, CD93, PER2, LOXL2, GNA14, ZFPM1, GPR137C, C1orf210, ADCY5, CDKL3, F11, MAPK15, COL4A4, SCX, ANKDD1B, CDK18, TBL2, GPD1, MYOT, RHPN1, RBMS3, PLSCR3, TTR, ALOX12B, ACOX1, G2E3, GLUL, CBLC, TAT, CCDC150, ITGA7, SETD7, TMPRSS13, RPL36A-HNRNPH2, WDHD1, ITGA1, SLC24A2, IL36R, OR6N2, SPNS2, CDCP2, OTUD6B, ESRRG, PTPN22, IL4R, SHROOM2, POPDC1, AK5, NADSYN1, EIF4G1, SESN3, NGFR, FABP9, RSRP1, SCD, SLFNL1, SLC52A3, THBS2, PITPNM1, TMEM244, OIP5, HELLS, COL13A1, PRPF39, ITGA3, SLC3A2, EBF1, GRB10, RIMS1, ARHGAP33, HPD, CEBPD, CACNA1H, DNAH6, RPS29, ELMOD1, ATP8B4, FBLN7, CDKN2B, MMP28, DACT3, CD164L2, UBE2O, CSTA, CCDC14, DGAT1, BARX2, SYCP2, HHLA2, MFAP5, PLEKHG5, HIRA, MYOM1, SNX18, SPHK1, IQGAP3, SLC51B, MCOLN2, FGFBP1, IL17B, ARSG, PLPPR1, FOXL1, PGM1, CD320, VAV2, CRLF1, HSPB3, PDP2, TNC, KLK7, LRRC32, CDK15, SPINK5, GDF7, ADD3, PDE9A, SKI, TMEM9, NEURL1B, SEMA5A, DOCK1, PHYHIPL, ATF3, ABCA4, ESRRA, RBIS, LINGO1, ARSL, TMEM213, VWA8, MOCS1, CASZ1, CAMSAP3, ENTREP2, GPR137B, PLIN5, COL1A1, SLC25A35, MIEF2, LECT2, COL11A1, L1CAM, TENM1, ZFHX3, UBALD2, SEL1L2, PTGR1, ZRANB2, SLC24A5, PPP1R1A, TNK2, SNAPC3, PNPLA7, SHMT1, EXOSC6, EMILIN3, RASGRP1, PPIP5K2, SNED1, DGKH, MTFMT, CHAF1B, RORB, EFHC2, RRAS, PIGS, PIP4K2C, PYCARD, RPL39, DYNC1I1, KRT31, CEP135, NRSN1, CREB3L3, FAM131B, UAP1, SLC9A8, MORC3, TAS2R41, SANBR, PTP4A3, NME5, SLC34A2, NUAK1, KIAA0930, NAXD, KRT77, EFR3B, SPDL1, PPIF, LOXL4, JCAD, TEX30, MYOZ1, MTF2, TRPT1, CCDC88A, AMDHD1, ARL2BP, FHIP1A, ACSL1, MMP27, ZNF653, ETNPPL, PAX9, MSS51, PGCKA1, F3, ZNF484, CACNA1E, SORCS1, DSC1, IKZF2, ZDBF2, PI16, KCNQ4, PAQR5, COL2A1, CIART, GRHPR, SERPINA1, CWF19L2, MAP3K15, TMEM156, CEP128, TDO2, KLRK1, ZNF598, CRTAC1, PLCXD3, RMDN2, LRRC59, TMEM215, TBC1D16, SOX18, RBPMS2, TMEM200C, LGI3, NXNL2, ELK4, ZBTB7A, RAP1GAP, HBEGF, SLAMF8, LRRC36, APOB, PIWIL4, MAL, DELE1, MXD4, POLR1F, ZAP70, GPA33, AP1S3, RHAG, SNRPE, RAB11FIP4, GYPC, EPOP, GRIA4, DAB2IP, DCDC2B, SEMA7A, RAPGEF5, LUM, ACE2, DHRS13, CSMD3, SP4, MAPRE2, TRIM25, PEAR1, LRRC8B, OR51E1, GPR85, RAPGEF1, S100A4, WRN, RGS4, ITIH4, HSD17B4, PGAM2, DDIT4L, MFNG, DPYS, DNAI4, ATP1B1, RARRES1, F9, SIX6, AFDN, LAMA3, ITGB8, AP3M2, SLC22A4, SLC25A41, SLC16A11, FAM89B, SULF2, NHERF2, KBTBD6, NBEAL2, FGF16, PKIB, GAS2L3, SLITRK4, ZBED2, DSPP, SLC2A3, ZDHHC9, DAP3, APOH, MAGIX, AHSP, LGALS3, CDYL, SH3GL2, ENDOG, GAS2L2, DNAAF4, ARMC2, HUNK, AGAP2, SLC44A4, MYO10, MRTFB, GLIS3, MNT, BLM, MSC, ZBTB39, MZB1, ST6GALNAC4, VCAN, CD80, VEGFA, ECE1, PIBF1, EPHB3, PXMP2, DTWD2, CLIP4, FOS, KIF26A, GLYATL2, USP43, LAD1, SLC15A2, CPB2, TRIM14, MAP2K6, PLD4, TNFAIP6, SYNJ2, MAB21L1, ASB1, DMGDH, HMCN2, IMPDH1, MYH11, ADIG, UCK1, CSRP1, CD84, NUP210L, ASTN1, LYG2, GAN, EVA1B, GC, TTC27, TMCC3, LSMEM1, NRXN3, CYP7A1, POPDC3, CCDC77, PRR9, TSPAN15, TFPI, COL4A3, LRRC4, ALDH8A1, ZNF783, CARD10, TMPRSS9, CD6, TUBD1, ALCAM, SLAMF7, NID1, TIGD5, YPEL4, SAXO6, WIPF3, NID2, SLC25A39, TRIM68, RASL12, GNAT1, UBD, PHEX, NGEF, H2AC20, CRACD, MT-CO2, SLC4A1, BDH1, TFEC, GRAMD1C, CKB, TMEM238, MATN3, MAP3K6, PIP4P2, SSTR3, GATD1, PKD2, OR52W1, ARHGAP44, PCDH9, HIP1, SLC25A14, SALL2, ORC4, FGFR3, RFLNB, CLSTN2, GTSF1, RPH3AL, ADGRL3, FOXP1, FZD10, CCDC136, SMTNL2, MCF2L, DCX, ESCO1, COX16, ZNF316, H2BC21, EDARADD, BCAM, PRC1, KLRG1, COL4A2, TNRC18, DOCK3, PLXNA2, HSPB8, TIE1, RGMA, CCR8, SLC35D3, SPRED1, MT-ND6, SEMA3F, AGPAT3, MS4A2, ARHGAP27, CWC27, APLN, KCNJ13, ZNF184, FAM89A, CNN1, ALDH7A1, SPTSSB, GUCY1A2, BHLHA15, CLUH, GAB2, SMG1, FOXO1, SLC7A2, PURB, AKT1, TREH, RS1, PEBP4, ARFGEF3, TNFAIP1, SPP2, PCDH12, LIMCH1, P2RY12, SERPINB11, RHBG, KIF1C, CNGA4, CLEC2B, CHAD, PECAM1, MYORG, C5orf47, VLDLR, CECR2, MRPL42, OSM, RASD1, DLX3, GPATCH11, SRCIN1, RTN4RL2, ONECUT1, ALAS2, MEIS1, TMEM204, RIC3, ACTA2, LNX1, PTPRO, AKR1D1, ITPRID1, SLCO4C1, PPP1R13B, SREBF1, LPL, SIRAL2, AMPD1, WSCD1, ZBTB46, FRAT1, OXTR, PNPLA2, GRIP2, PLEC, KCNRG, GRID1, LIPH, TAF1A, CLEC7A, SERPINI1, SLCO1B3, CEP162, ZMAT1, ANKAR, CDH15, EMC2, ACAA1, SLC6A9, TNN, ACSM4, RGS9, IL1RAP, GLRX5, SORT1, ZNF8, GRHL1, CCDC3, DOT1L, ACACA, TMEM266, PPP1R16B, DUOX2, KRT5, NR5A2, GAB3, FAM110D, PLCE1, FBLIM1, PDZD4, MPPED2, RANBP3L, PLS1, APOOL, SYT2, TARS3, GPR4, KCNMA1, NOX5, FGFRL1, RNF103, GNAS, NIPAL4, APOC2, RND2, KIAA1217, EPS8L1, CLEC2D, CYTIP, RXRA, CCDC181, PIR, AKT2, GFPT2, EVA1A, EMP2, KIF20B, SMCR8, ZBTB16, SH2D3C, C8G, CFAP126, CACNA1G, RAB38, BPIFA2, ESM1, DUSP11, POR, AGMO, SERPINB5, DUSP1, PCDH1, ARHGAP23, TRIM36, PEX5L, TDRKH, GPR20, VSTM1, ALB, ATP6V0D2, COX7B, TSR3, ITGB4, GRID2IP, TRDN, PENK, KLRB1, VEGFD, HOMER2, TMEM14A, PDE10A, GPR63, FGF18, PRDM16, FMO3, LPAR5, SLAMF6, INPP1, ZZEF1, SAMD13, CIRSR, CACNA2D3, LIPC, MFRP, PPP1R3A, MORN4, TMSB15B, FETUB, ZNF831, SLIRP, ARHGEF15, PLVAP, DCLK3, CHAC1, KCNK4, TAF9B, ELOVL6, COL8A2, SNTB1, ZNF366, SLC22A7, CENPK, NR4A3, CD226, AVPR2, DAG1, APOC3, PEAK1, SLC43A2, ABCA8, MLXIP, ACTN3, VSIG2, MAP3K1, TMEM47, ZMYM1, MAMLD1, AVPR1A, SETD9, KRTAP3-3, PIDD1, FAM180A, SLC18A1, TMOD2, KLHL33, SORBS1, CYP1A2, SLC12A5, ABCB11, DOC2B, CAPRIN2, ITK, DNAI3, TEF, SYBU, PLEKHS1, FNDC7, HIPK2, LRP5, ARHGAP15, ECHDC3, HGD, ITGB1BP2, MYO7B, SLC16A13, MCCC2, SOX13, BEST4, CLNS1A, SYNGR3, NECTIN1, NCK2, MAPK11, ANKRD11, CREB5, ADAMTSL2, SLC25A22, LIPE, ADAMTS9, KCNIP4, GATA5, COXFA4L2, ZNF518A, RASD2, CETN3, GPR174, PPP1R3G, TMEM151B, ZNF638, NPY1R, ADAMTS6, FBXL13, ARFRP1, KRAS, RAVER2, AEBP1, RBM26, LRRC17, FMOD, ZWINT, MAP3K11, SINHCAF, DST, CCN6, C5, PREX2, FCGR2B, GTF2IRD1, RAD51C, DIPK2A, NOXO1, TSPYL1, ORM1, SIRPB2, ASB3, DCST1, EAF2, DCLK1, SESN1, SLC38A4, TOX3, RPS24, EMP3, AGFG2, SENP7, RNF150, SERPINA11, ETFDH, ESYT3, POSTN, PTGES2, BEGAIN, ARID3A, TGM2, SLC37A1, LARP7, GALK2, JMY, ZNF865, TMC6, MPP3, SDK1, GCNT1, RSRC2, PPP1R1B, CCDC66, TLN2, TRPA1, CWC22, RPL37, GDE1, SPOPL, ZNF787, LMX1A, SLC26A2, DAB1, SLC25A17, CNTN5, LSS, ACTN4, CCL2, MMP8, SHROOM1, UNC93A, SLC5A6, ATL1, IRF6, LRRC73, SLC60A1, CCN4, ADAMTS7, RBM11, VASH2, RFESD, PLLP, NIPAL1, CTTNBP2, TIMD4, PTBP2, CCDC148, TNNC1, CAPN8, BRD10, MYOZ2, MYO9B, TRMT9B, CELF4, KPNA5, SLC7A1, POLQ, BBOX1, C4BPB, JAML, ARMCX1, SLC29A1, SREK1IP1, SEMA3C, SLF1, MYB, LY96, NR2F6, RGS1, WWP2, PTPRB, PCK2, KRTAP27-1, PROB1, ADCY6, EHD2, STAT4, LHX6, NUGGC, PFDN4, JADE1, ADAMTS12, NAV2, SCUBE1, NFIB, EHD4, LZTS1, CPN2, FCER1A, CCL5, HEPH, BCAR1, CLDN14, ZSCAN20, MYO1C, EP400, SOD3, ITPKC, F12, LDLRAD4, FAR1, FILIP1L, SLC12A1, LMX1B, C4orf51, CRHBP, CXCR4, STEAP3, C8A, MGAT3, TLE2, PKD1, ZC3H12D, HS3ST6, ABLIM3, GRIN3B
